Source: Rummagene, which extracts columns of genes from supplementary tables. Genes are given as human symbols even where the study used another organism, and not in the table's order.

Genes (14): BCL2, C1QBP, HK2, IL6, LDHA, LOX, NANOG, P4HA2, PKM, SLC2A1, SNAI2, SOD2, TWIST1, VEGFA
Column: fimmu-15-1370800.nxml-Table_1-Target_Gene

Paper: PMC11116789
